Gene lists read by software from the paper's tables and supplementary files (Rummagene). Names were converted to human gene symbols, whatever the organism studied; row order is not kept.

Genes (384): HHIP, GSN, PXN, TIMP3, DAPK2, RARB, APAF1, PLAT, SKP2, NUPR1, TNC, EGLN2, NOTCH1, LAMB3, LMO2, FZD10, PLCE1, EIF4EBP1, TIAM1, KYAT1, SMAD1, CCNE1, ETV7, PTK2, RECK, EGR2, SP100, FOXO1, PLCG1, MAF, MAPKAPK2, TPM3, TFAP4, STK4, BCL2L11, NFKBIZ, ITPR2, IKBKG, SOX4, BMPR2, TRAF1, IRF7, HMOX1, HDAC3, CREB3L2, SPRY2, NAT1, FN1, DDX3X, MLLT1, PTGS2, ETV1, RAP1A, FZD6, ATM, CDC20, VAV2, HPSE, KIT, PPARG, RUNX2, MGST2, CKS2, SUPT3H, MLLT3, RET, ATF2, PLAU, PTCH1, PAK3, PBX1, DNMT3A, MECOM, WNT6, H2BC5, LYN, NSD2, PMAIP1, CREB3L1, TRADD, ROCK2, RAP1B, PDGFD, ETV6, RPS6, HDAC10, VIM, MAP2K2, TRAF6, HOXD10, E2F2, IGF1R, GSTO2, IGF2, MRPS18B, TWIST1, ESR1, RASA2, BRAF, DNAJA3, RAPGEF1, SMO, ZBTB16, MAPK14, RRAS, CAV2, JMJD1C, MRAS, HDAC6, ARNT2, RAC2, BIRC2, SDC4, BCR, CASP8, ARHGEF6, WNT16, ITGA3, COL4A4, MMP16, CCNA2, PLCG2, YWHAH, CAV1, BID, SPINT1, JAK3, MAPK7, LAMC1, PAK6, ARHGEF1, TWIST2, HSP90B1, ACTB, MSN, GSTP1, EIF2AK2, PRKCA, MAPK11, RHOA, CSF1R, ATF4, ANK1, RPS6KB1, PRKCE, ADH5, TCF7L2, FZD2, ETS1, FRS2, HSD11B1, KITLG, CDC42, FGFR1, TGFBR2, FZD5, BAK1, JAK1, APC2, FZD9, CUL2, HLA-C, ARHGEF12, GAB2, ACTN4, WNT3A, CD44, CD63, CBLC, MAP2K1, CTNNB1, STAT5A, LDB1, LAMA4, HDAC5, PRKX, EML4, FLI1, E2F1, SDC2, FZD8, TFE3, VEGFA, MITF, RARA, TCF3, TRAF2, YWHAE, FGF13, PDGFRB, NR4A3, IL6ST, ZEB1, HBEGF, ILK, KDM6A, TNXB, LUM, CAMK2B, ITGB7, H2BC12, PIK3R3, CDC25C, TLR4, RB1, CREB5, CCND1, ALDH3B2, HLA-A, MARCKS, RALB, PPP1R12C, ERG, CDKN1B, NKX3-1, PAK4, WNT9A, CDK6, WNT2B, AXIN2, CTTN, ELOB, NRAS, VDAC3, FGFR2, BIRC3, CCNG1, ID2, CYP1A1, WNT3, EGR3, TBPL1, KYAT3, CBL, PAK2, ITGA2B, EGLN1, COL4A1, DLG1, STK36, PDGFA, TGFB2, ITGAV, BCL6, CCND3, VEGFC, LAMA2, FZD7, RUNX1, ELK1, MAD1L1, IGFBP3, MSH2, DDIT4, MSH3, AKT2, JUP, TGFB1, UGT1A6, HDAC1, EPAS1, GTF2H2, GTF2H4, KIF23, PDCD4, CXCL8, NFKB2, CEBPA, CCR7, CREB1, MCL1, ST14, RAC3, NOTCH3, ARAF, HMGA2, AKT3, ALDH1A3, FLNA, ABCB1, YWHAB, XIAP, FZD4, IQGAP1, PIM2, BAX, RBL1, LYL1, FZD1, CRKL, IL1R2, CD40, GSTA4, WNT5B, H2BC21, RPS6KB2, NGFR, PPP1R12A, TAF15, GTF2H2C, CCNA1, FGF2, FLNB, ASPSCR1, SOCS1, PIK3CA, BMP2K, IL6, PIK3CD, HOXA10, COL21A1, PML, CAMK2D, MAPK10, ATP6V0D2, CSF2, ITGB1, TCF7L1, RELA, GSTM3, TLR2, HOXA11, GPC1, RXRB, LAMC2, CD86, CCNE2, MEIS1, GSTM4, TMPRSS2, FOXO3, TNF, FH, GLI1, MEF2C, STAT5B, FLNC, RASSF5, LAMA3, IRF3, LEF1, DVL2, LAMA1, WNT7B, CCND2, BMI1, HDAC8, HLA-B, TFG, WNT10B, DCN, ZEB2, FUS, TCF7, EIF4B, MMP2, FGFR3, TRAF4, GLI2, KAT2B, MYC, ITGA2, BMP2, DOT1L, FGF5, SIN3A, PLAUR, COL4A6, PIK3CB, SHC3, TP53, TBP, MET, ETV4, HHEX, AR, RAC1, PDGFC, MAPK3, WNT5A, PRKACB, PDGFB, STAT1, SERPINB5
Column: 41598_2017_19010_MOESM15_ESM.xlsx-LN1_vs_LN2-Unnamed_238
Caption: and interactions with the extracellular matrix (ECM) than ZsG cells (Supplementary Tables 7A and **7B**)  Supplementary table 7B

Genes (748): MAPK10, PLA2G4C, TCF3, SKP1, PLA2G4E, HNF4G, NCSTN, FANCF, STAT5B, TNFRSF14, IRF3, GRIN3A, PKP2, BACE1, VIM, HLA-DQB1, ITGA10, CDC27, ARPC5, CDC26, ATP5F1B, IL1R1, CSF1, PTAFR, ENTPD3, SKP2, FZD8, NDUFS2, COL11A1, COX8A, COX6B1, TMPRSS13, IL18R1, CREB5, ACTB, CDKN1B, SIN3A, ATP6V0B, CXCL3, CLTC, APP, POLD4, BHLHA15, PDE7B, PKN1, CLTCL1, CACNG8, ATP5MC1, SPHK2, TNFRSF1A, F11R, CLEC7A, TP73, RPA4, TTN, CDC42, HHEX, NEFM, CBLC, SNCAIP, SNRPD1, SERPINE1, RO60, EME1, TNFRSF10A, IL6, ARRB2, MYH9, HDAC8, POLR2L, APC2, WNT5B, HDAC3, CCND2, ITGB1, EIF3H, PSMC4, COL5A3, CDK6, PIK3CB, CYBA, CACNA2D1, PIK3R3, FZD10, TNFAIP3, SEPTIN8, NCAM2, PSMD11, CCNE1, FLNA, SRSF9, PLA2G4B, NDUFB9, AKAP8L, LRP1, CACNA1C, SERPINB9, SPN, SRSF1, C1QBP, E2F2, CACNA1S, SEC61G, GNA15, TP53, CANX, H2AZ2, PDGFB, IRAK4, GNB5, SDC2, TH, DCTN4, AP2S1, FLNB, NDUFA1, CACNA2D3, GNG4, LAMP2, CLDN23, MAD2L1, PLCB1, MET, MRC2, NDUFC1, RACK1, XBP1, SRSF7, SREBF1, PRKACB, TGFB1, CLDN9, XIAP, TRIM21, PPP1R1B, CLDN15, DSP, DNAI1, ATP6V1B1, ITGA3, GNG11, COL5A2, NUCLEOLIN, MME, CYC1, NEDD4, IL6R, BRIP1, NFATC2, HDAC5, NDUFB7, KSR1, PPP2CB, ATP6V1E2, C5, NDUFB10, IRAK2, LAMB3, BNIP3, TUBA1A, IL1A, REST, EIF3E, HLA-DPB1, TAF9B, PDIA4, PER1, HDAC6, DNAH2, EGR2, ITGA2B, GABRG2, VDAC3, CSK, LCK, MSN, ANAPC2, NOD2, PKIA, HSF1, ITGAV, KDELR3, RHOA, RB1, FZD2, ACTN4, RHOG, PKN3, PPP2CA, IRF7, HSPD1, EIF2AK2, ITPR2, BCL2L11, VDR, ENTPD1, NFKBIE, COX6C, CCNB2, COX5A, ATP6V0D2, CCND1, HIP1, STAT1, DCLRE1C, ITCH, UBE2G1, GABRA3, ATP5PB, NDUFS3, ARPC1A, ITGA2, HLA-DPA1, NFYB, WNT7B, GNG10, BRAF, COL4A1, MAP2K7, ITGB8, GPR37, PRKAB2, PSEN2, PIK3CA, POLR1C, EGR3, CLTB, RYR1, TUBB2B, PRKCE, TAF6, ACP5, CACNA2D4, UBE2D2, PDGFRB, NOTCH1, PSMD8, BDNF, LAMP1, ATM, TMPRSS2, CASP7, BCL10, ATG5, LEF1, DNM1, NAE1, DOCK1, TRAF6, HCFC1, CFL1, IL11, PLA2R1, DNAJC3, TLR2, TICAM1, ATP6V0C, CTTN, UCHL1, ATP6AP1, TLN2, CEBPA, ETS2, COL4A4, SPHK1, COX5B, GNAZ, LAMA1, PRKCQ, PDE2A, NCAM1, PDGFA, ANAPC11, YWHAH, ATP5PO, IKBKE, MAF, CXCL8, NDUFA13, WASF2, SEPTIN6, DNAH1, NDUFS5, CTNNB1, MAPT, WNT3, ATP5MC3, UBE2G2, NDUFAB1, BUB1B, PML, NDUFV3, SLX4, CD44, PDE4B, GNA12, PLCB3, RFXANK, LAMA4, ADCY7, CSF3, CD40, CCNA2, LAMA3, COL3A1, IFNGR2, POLR2H, ITGA7, ATP5F1A, PPP3R1, TRADD, NDUFA11, ARPC1B, SLC29A1, TAF10, EIF2AK3, GTF2IRD1, MYC, MYH14, ATP5F1C, RORA, RAC2, BID, HLA-DOB, PTGS2, PPARA, SERPINB13, PXN, SRSF2, MAP2K1, ATP6V1H, GNAS, APAF1, UQCR10, NRP1, PRKCA, ATP5F1E, GAD1, CACNA1B, PINK1, CAMK2D, ACTC1, CCL2, CACNB4, ADA, RAE1, LRRK2, PALB2, ITGB7, LYN, GRIN2D, CLTA, TBPL1, PLA2G4A, HLA-C, IL7R, TPM3, CAV1, CAMKK1, CASP8, FZD7, PPP2R2C, TNFSF11, H2BC12, COX7C, SAR1A, TNNT2, ELK1, C1R, PTK2, TCF7L2, ITGB4, CORO1A, WNT6, PMS2, MASP1, GABRP, TCIRG1, ATF4, PRKAG1, PTPRZ1, HLA-B, YWHAB, GATA3, NFKBIB, GABRA2, PIK3CD, GUCY1A2, EIF4G2, CD86, CD81, TUBB, CAMKK2, THBS3, SERPINB1, CSF2, KRT18, SLC2A4, SHC3, MAP2K2, NR5A2, CAPN2, DSC2, ITGA1, PKN2, NTRK2, C1S, THBS2, RORC, PRKAA2, GRK5, POLR3E, SNRPD3, TGFBR2, MRAS, SOD1, MAOB, STAT5A, ARHGEF12, VEGFA, POLR2D, TGM2, NDUFA7, ATF2, GNAI2, TOMM40L, PAX6, GPS2, NDUFA10, ERCC1, HAP1, CHEK2, CREB3L1, AP2A2, CAMK4, SERPINB6, CASP1, NUP98, NLRX1, ROCK2, POLI, RPA3, FBXW11, GYPC, INSR, AKT2, KAT2B, MACROH2A2, GNAL, CDC20, RAC3, ADAM17, NECTIN2, GNAO1, UBA1, CXADR, MAP3K11, ALS2, WNT5A, CBL, POLH, NDUFS6, PTMA, CTSS, PLCG2, GUCY1A1, DNAJB1, NECTIN1, CXCL12, ATP5F1D, DYNC1I1, RAG1, JAM3, GNB4, PRKAG2, GPSM1, IFNAR1, TOP3A, IGF1R, PDE4A, KCNJ11, ICAM1, WNT10B, VCP, TUBB3, HSPB1, CACNB3, IL1R2, CFTR, IRF1, BCL2L13, FYN, BIRC3, MACROH2A1, OCLN, RAC1, UQCRH, CAV2, FANCE, TLR3, CAT, IL1B, CD38, TAF13, CAMK2B, TOP3B, HBA1, GJA1, MAPK11, TBP, PTPRN2, WASF1, TERT, FOSL1, UQCRC2, VCL, VDAC1, COX7B2, CCNA1, SP100, BIRC2, USP1, PTTG1, POLR3D, GRK6, NCF2, ATP2A2, CDC16, MYD88, POLR2G, SELPLG, KPNA2, APOL1, FZD4, COX4I1, PRKCD, FAN1, EEF1A2, TYK2, MAVS, PLCG1, CACNG7, THOP1, MYB, PRKAA1, DYNC2H1, KLC4, SOCS1, CRKL, COL1A2, POLR3G, JAK3, LAMA2, AKT3, CDH2, IL12RB2, RPS6KA2, EPX, RRAS, PFN4, ICA1, TRAF1, CDC23, RAP1B, MARCKSL1, TAF4B, PSMD1, TNFRSF11A, STAT2, RAB9B, RSAD2, JAK1, NDUFV2, H2BC21, ATP6V1E1, NLRP3, NDUFS8, CRTC1, NDUFA2, RPA1, ALOX5, PPP2R1A, WNT9A, CPSF4, APH1B, TCF7L1, COL5A1, H2AZ1, APOE, DDB2, CPE, MYBL1, ATF3, TMPRSS4, ARHGEF26, CALR, TBK1, HTRA2, UQCR11, ADAM10, RPS6KA1, CXCR1, GRK3, COL4A6, EEF1A1, NDUFV1, RNASEL, SAR1B, IL23A, COX6B2, FZD6, ATP5PD, TNF, CXCL2, FZD5, TRRAP, XPO1, HNRNPUL1, ADORA2B, NXT2, BAX, CACNG4, HDAC10, NFKB2, UQCRB, IFNAR2, COL1A1, PSMD13, ABL2, NRAS, CREB1, CCND3, IKBKG, CD8A, TJP1, EMD, CDC34, MAPK3, SEPTIN1, NOD1, ARPC3, GRIN3B, RAN, HLA-A, MX1, UBA7, ILK, PPP3CB, PLCB4, ATP6V0A4, SDHB, ARAF, FLNC, DRD2, PDE3B, ADCY9, ETS1, AP2A1, SGCB, WNT16, RANBP3, SLC8A1, LAMC2, DDX3X, FZD9, PRKX, ITGB2, NDUFS7, ATP6V0E2, NCOR2, LEPR, FAAP100, RIPK1, RELA, IL2RG, PPARG, WNT3A, IL12A, DLG4, TAF5, H2BC5, IRAK1, CXCL1, NDUFS4, CREM, CREB3L2, RAP1A, POLD1, NDUFA6, UQCRQ, EIF4G3, POLR2E, TUBA3C, CYP27B1, MAPK14, JAK2, MAP2K6, COL27A1, HSPA5, LAMC1, CXCL10, DLG1, PYCARD, HSPA9, RAB5A, CCNE2, CDK5R1, MAOA, POLR2F, TGFB2, DVL2, IL15RA, HBEGF, NDUFB5, FZD1, FPR1, COL2A1, NDUFB4, TRAF2, TCF7, APBB1, STAT6, FDPS, RPS6KA3, NKX6-1, ADCY6, ITGA4, UQCRC1, E2F1, YWHAE, FN1, RAB5B, KDELR1, NDUFA8, WNT2B, ATRIP, F2RL1, TLR4, TAB2, FAAP24, HDAC1, JUP, CARD9, IL18, TP53INP1, SERPINB2, ITGA11, RELB
Column: 41598_2017_19010_MOESM15_ESM.xlsx-LN1_vs_LN2-Unnamed_240
Caption: and interactions with the extracellular matrix (ECM) than ZsG cells (Supplementary Tables 7A and **7B**)  Supplementary table 7B

Genes (5): RGL2, ALOX15B, NFS1, SAT2, XYLT2
Column: 41598_2017_19010_MOESM15_ESM.xlsx-LN2_vs_LN3-Unnamed_53
Caption: and interactions with the extracellular matrix (ECM) than ZsG cells (Supplementary Tables 7A and **7B**)  Supplementary table 7B

Genes (15): UNC13A, LAMA1, ACSL5, RPS6KA2, DUSP10, STS, TLR4, EPHA2, MAGI1, PRICKLE1, PAK6, MEF2C, IPPK, ITGB8, TP53I3
Column: 41598_2017_19010_MOESM15_ESM.xlsx-LN2_vs_LN3-Unnamed_61
Caption: and interactions with the extracellular matrix (ECM) than ZsG cells (Supplementary Tables 7A and **7B**)  Supplementary table 7B

Genes (10): TLR4, DUSP10, MEF2C, PRICKLE1, PAK6, ACSL5, IPPK, EPHA2, RPS6KA2, MAGI1
Column: 41598_2017_19010_MOESM15_ESM.xlsx-LN2_vs_LN3-Unnamed_63
Caption: and interactions with the extracellular matrix (ECM) than ZsG cells (Supplementary Tables 7A and **7B**)  Supplementary table 7B

Genes (12): MAOB, TP53I3, CARD6, DPYD, PABPC4L, RPS6KA2, IPPK, PAK6, ITGB8, ABCG2, TLR4, CLP1
Column: 41598_2017_19010_MOESM15_ESM.xlsx-LN2_vs_LN3-Unnamed_65
Caption: and interactions with the extracellular matrix (ECM) than ZsG cells (Supplementary Tables 7A and **7B**)  Supplementary table 7B

Genes (6): DPYD, RPS6KA2, MAGI1, EPHA2, PAK6, ACSL5
Column: 41598_2017_19010_MOESM15_ESM.xlsx-LN2_vs_LN3-Unnamed_67
Caption: and interactions with the extracellular matrix (ECM) than ZsG cells (Supplementary Tables 7A and **7B**)  Supplementary table 7B

Genes (8): ITGB8, MEF2C, PRICKLE1, UNC13A, LAMA1, EPHA2, TLR4, PAK6
Column: 41598_2017_19010_MOESM15_ESM.xlsx-LN2_vs_LN3-Unnamed_69
Caption: and interactions with the extracellular matrix (ECM) than ZsG cells (Supplementary Tables 7A and **7B**)  Supplementary table 7B

Genes (23): TIMP3, EPHA2, CARD6, FGD3, UNC13A, SGPP2, TLR4, ITGB8, DNAJA1, MAGI1, PABPC4L, MEF2C, PRICKLE1, ACSL5, ANK1, ACAT2, LAMA1, LAPTM5, PAK6, RPS6KA2, EPB41L3, GALNT6, MAOB
Column: 41598_2017_19010_MOESM15_ESM.xlsx-LN2_vs_LN3-Unnamed_71
Caption: and interactions with the extracellular matrix (ECM) than ZsG cells (Supplementary Tables 7A and **7B**)  Supplementary table 7B

Genes (22): TIGAR, EPHA2, ITGB8, RPS6KA2, DHCR24, TLR4, PAK6, TP53I3, DPYD, DUSP10, LAMA1, MAOB, KCNJ15, ACSL5, IPPK, STS, LAPTM5, SGPP2, GALNT6, MEF2C, ACAT2, ABCG2
Column: 41598_2017_19010_MOESM15_ESM.xlsx-LN2_vs_LN3-Unnamed_73
Caption: and interactions with the extracellular matrix (ECM) than ZsG cells (Supplementary Tables 7A and **7B**)  Supplementary table 7B

Genes (7): IPPK, CARD6, TLR4, PAK6, ACSL5, ITGB8, LAMA1
Column: 41598_2017_19010_MOESM15_ESM.xlsx-LN2_vs_LN3-Unnamed_75
Caption: and interactions with the extracellular matrix (ECM) than ZsG cells (Supplementary Tables 7A and **7B**)  Supplementary table 7B

Genes (6): TIMP3, ANK1, MEF2C, PAK6, TLR4, LAMA1
Column: 41598_2017_19010_MOESM15_ESM.xlsx-LN2_vs_LN3-Unnamed_77
Caption: and interactions with the extracellular matrix (ECM) than ZsG cells (Supplementary Tables 7A and **7B**)  Supplementary table 7B

Genes (6): ITGB8, GATA3, RPS6KA2, MAOB, LAMA1, TLR4
Column: 41598_2017_19010_MOESM15_ESM.xlsx-LN2_vs_LN3-Unnamed_79
Caption: and interactions with the extracellular matrix (ECM) than ZsG cells (Supplementary Tables 7A and **7B**)  Supplementary table 7B

Genes (202): CAMK2B, SH2D2A, NFKBIE, TAOK3, NGFR, DUSP6, PAK3, BCL2L1, WNT3A, CCND1, SORBS1, ADRB2, DUSP7, ADRB1, IL20RB, PLAU, CTNNBIP1, CD40, IL22RA1, SPRED3, TGFA, STK3, SFN, LAMC2, P2RY1, OCRL, SERPINB5, INPP5D, VDR, LPAR2, FASN, WNT2B, SLC27A2, CLOCK, CDKN1A, DGKA, IL23A, OXTR, PIK3R3, PFKFB2, CACNG7, TAB3, NOTCH1, PTGS2, ITGA2, CACNA1S, DLG1, HBEGF, RIGI, SCD5, CBLC, ADCY7, TNFSF10, LTB, ADCY6, NR4A1, TICAM1, SIPA1L3, WNT4, MCL1, ITGA9, JAG1, ATP6V1F, PLD2, NFKB2, DGKH, SCD, LYN, RAPGEF3, IFNGR2, MDM2, CD82, SGK1, LPAR5, TF, FZD8, CASP9, LAMA5, AGAP2, CDS1, HSPA1L, ADORA2B, CD14, DNM3, FGF5, PDGFB, SPRY4, PRKG2, DOCK4, PTK2B, BHLHE40, SOCS2, ITGB6, ACVR2B, SDC1, MLKL, RASGRP2, PARD6G, PTAFR, LDLR, ACVR1C, MAPK13, MAPK10, BBC3, RAC2, LAMA3, SESN2, ITGB7, TP73, ITGA3, CISH, ALOX5, CCND2, LIPE, ACSL3, ITGB2, PER3, OLR1, LAMB1, INHBE, IL11, JAK3, IL12A, CDH1, UGT1A6, CALB1, ICAM1, F2R, MYC, RAPGEF5, FRAT2, MMP9, ESR1, FAS, HSD17B2, P2RX7, NTF4, IL15RA, LAMB3, ITGA6, ITGA7, MKNK2, RPS6KA1, VANGL2, EDN1, IL20, PRKCD, TCF7L1, RAP1GAP, PRKD2, CYBB, PATJ, FYB1, PERP, PTPRR, GNA15, ITGB4, SPRY1, DUSP5, CAB39L, ITPKC, PDGFD, WNT9A, PPP2R5A, CCL20, IL1A, PDGFA, TNF, IL4R, IL21R, FZD5, FGFR2, RASSF5, SREBF1, CTNND1, FOXO4, C8orf44-SGK3, TNXB, SULT2B1, WNT7A, KDR, PTPN6, E2F5, HSPA1A, RASGRF1, AGRN, CYP1A1, FGFR3, SPRY2, MAP2K3, ADRA1B, SPRED2, NR1D1, PLK3, RASSF6, PAK1, CYP2J2, AMOT, ITPKB, HSD11B2, FST, CX3CL1
Column: 41598_2017_19010_MOESM15_ESM.xlsx-LN2_vs_LN3-Unnamed_101
Caption: and interactions with the extracellular matrix (ECM) than ZsG cells (Supplementary Tables 7A and **7B**)  Supplementary table 7B

Genes (143): ACSL3, FZD5, PTGS2, CXCL16, SLC27A2, NCF1, CBLC, FGFR2, BCL2L1, WNT7A, SORBS1, OCRL, MKNK2, PATJ, MYC, SFN, WNT4, DUSP5, TAOK3, RASSF5, SGK1, PLAU, JAK3, PRKD2, GRK5, MDM2, CD40, CD14, PIK3R3, DGKA, CISH, WNT2B, MAPK13, ADORA2B, RPS6KA1, PARD6G, SCD5, FOXO4, RASSF6, WNT9A, RAPGEF5, HSPA1L, FLOT2, PLD2, STK3, SH2D2A, CX3CL1, NGFR, CCL20, NOTCH1, CDH1, LPAR5, SIPA1L3, CDKN1A, ADCY6, FYB1, DUSP7, DOCK4, TAB3, SCD, ADCY7, PAK3, MAP2K3, PAK1, TICAM1, GRK2, AGAP2, CDS1, KDR, CTNND1, OLR1, FRAT2, WNT3A, ITPKC, FAS, VANGL2, CACNA1S, DUSP6, DLG1, PTPRF, IFNGR2, INPP5D, NFKBIE, TCF7L1, TF, NFKB2, RASGRF1, PDGFD, MMP9, ESR1, PDGFB, FGF5, MAPK10, E2F5, F2R, BBC3, RIGI, C8orf44-SGK3, TNFSF10, FZD8, CCND1, CASP9, LPAR2, EDN1, CTNNBIP1, PLK3, PTK2B, LIPE, CACNG7, PDGFA, FASN, CYBB, PTPRR, PFKFB2, NR4A1, LTB, P2RY1, LYN, ITPKB, RAC2, SREBF1, NTF4, ICAM1, HSPA1A, ITGB2, RAP1GAP, IL1A, DGKH, CAB39L, FGFR3, JAG1, CCND2, CAMK2B, RAPGEF3, HBEGF, PRKCD, MLKL, AMOT, SOCS2, TNF, RASGRP2, TP73, PTPN6
Column: 41598_2017_19010_MOESM15_ESM.xlsx-LN2_vs_LN3-Unnamed_103
Caption: and interactions with the extracellular matrix (ECM) than ZsG cells (Supplementary Tables 7A and **7B**)  Supplementary table 7B

Genes (163): NFKBIE, NFKB2, UGT1A6, HLA-C, AGAP2, ARHGDIB, TNF, AOX1, UBE2L6, ABCA7, PTPN6, AIM2, SDC1, RIGI, ESR1, CCL20, ZNF274, CDH1, CNTN1, MAPK10, ADCY7, CDH3, FBXO2, CDKN1A, CASP1, CYP2S1, POLB, CYBB, CR2, CAMK2B, CD40, RAC2, TNFSF10, IFNGR2, SERPINB5, CCND2, OCLN, PARD6G, CXCL16, XDH, ABCA2, BBC3, TNFRSF10A, ITGB2, MYC, CCND1, MAOA, DAPP1, NOTCH1, PYCARD, MAPK13, HSPA1A, STK3, NTNG2, WNT2B, ALDH3A1, LTB, PTPRF, FZD5, SESN2, PLK3, NTF4, ITGB7, MAP2K3, TYMP, ALCAM, KLHL13, CASP9, PAK3, SOCS2, GSTO2, TAB3, MLKL, CX3CL1, CISH, WNT9A, ADCY6, PTK2B, CD82, WNT3A, HLA-DQB1, PPP2R5A, CBLC, PFKFB2, LYN, NRCAM, IL15RA, TP73, NECTIN1, ICAM1, PVR, CLDN1, JAG1, NGFR, ITGA9, CD72, F11R, PRPF40B, SGK1, PERP, ABCA6, DLG1, IFITM1, GRK2, ITGA6, MDM2, TF, MKNK2, PRKCD, POLD4, CLDN4, CD14, HLA-DOB, MMP9, AMOT, CLDN16, CDS1, PTGS2, RASGRP2, CYP1A1, RASSF6, BCL2L1, DGKA, NFASC, UBA7, IL1A, SFN, OCRL, PLAU, ITPKC, E2F5, JAK3, WNT7A, TICAM1, TAP1, PATJ, HLA-DRA, EDN1, FAS, ITPKB, POLR3D, NCF1, NLRP3, INPP5D, TCF7L1, GRK5, FOXO4, PAK1, PIK3R3, ALDH1A3, CAPN1, ABCG1, DGKH, IL18, CD274, HSPA1L, NEDD4L, CD86, RPS6KA1, NEIL1, C8orf44-SGK3, FZD8, WNT4
Column: 41598_2017_19010_MOESM15_ESM.xlsx-LN2_vs_LN3-Unnamed_105
Caption: and interactions with the extracellular matrix (ECM) than ZsG cells (Supplementary Tables 7A and **7B**)  Supplementary table 7B

Genes (97): DLG1, ACSL3, CASP9, ADORA2B, PDGFA, MAPK13, SLC27A2, SFN, DOCK4, PPP2R5A, NPR1, XDH, KDR, GDA, SCD5, ENTPD3, LPAR5, WNT7A, PAK3, FGFR3, BCL2L1, C8orf44-SGK3, CBLC, WNT9A, PRKD2, PIK3R3, CTNND1, RASSF5, CCND2, CYB5R2, LPAR2, FYB1, AGAP2, CDH1, PAK1, SORBS1, FOXO4, TGFA, SGK1, E2F5, RAPGEF3, PATJ, PARD6G, CAB39L, NT5E, WNT3A, PDGFD, FZD5, MDM2, WNT2B, TP73, P2RY1, FZD8, MYC, ADCY7, SIPA1L3, CA3, RAP1GAP, FGFR2, AMOT, PLK3, RPS6KA1, PDGFB, ITGB2, MAP2K3, SH2D2A, POLR3D, CCND1, PLD2, POLD4, ADCY6, POLR1H, OLR1, MAPK10, FGF5, ENTPD2, GFPT2, NGFR, HBEGF, SCD, TYMP, CA2, RASSF6, TCF7L1, RASGRF1, RAC2, WNT4, STK3, BBC3, PTGS2, CDKN1A, F2R, CAMK2B, RAPGEF5, TNFSF10, TNF, RASGRP2
Column: 41598_2017_19010_MOESM15_ESM.xlsx-LN2_vs_LN3-Unnamed_107
Caption: and interactions with the extracellular matrix (ECM) than ZsG cells (Supplementary Tables 7A and **7B**)  Supplementary table 7B

Genes (162): IFNGR2, CD40, DTX2, IL20RB, CLDN16, TNXB, GRK5, SPRED3, MMP9, ITGB2, INPP5D, CDH1, MLKL, HLA-DQB1, IL22RA1, MKNK2, RASGRF1, ADCY7, IL21R, ITGA3, CNTN1, SPRY2, PDGFA, NRCAM, PTPN6, MYL2, ITGB6, FGFR3, FGFR2, ADRB2, FOXO4, SPRY4, CYBB, PPOX, F11R, PTGS2, ICAM1, FGF5, WNT9A, ADRB1, CD274, CBLC, ITGA7, HES1, DTX3L, MMAB, HLA-DOB, CISH, OXTR, MAPK13, SH2D2A, ADCY6, ACE2, IL12A, CAMK2B, TNF, FZD8, CCND1, MYC, NEDD4L, IL20, VDR, WNT2B, MFNG, NGFR, ADORA2B, AGRN, PAK1, ITGA9, CLDN1, IL11, WNT4, TAB3, ITGA2, DTX4, DLL1, SOCS2, UGT1A6, ITGA6, PTK2B, CCND2, NFASC, FZD5, LAMB3, STEAP1, GRK2, CTNNBIP1, SLC46A1, TF, ALCAM, WNT3A, MAPK10, PAK3, JAG1, HSD11B2, DNM3, ADRA1B, PRKCD, EDN1, CD86, VANGL2, COX6B2, CX3CL1, CACNA1S, CASP9, ITGB4, CACNG7, HLA-C, SPRED2, SDC1, PLD2, NECTIN1, PPP2R5A, SGK1, CDKN1A, NTNG2, NOTCH1, PVR, HLA-DRA, CDH3, FAS, IL4R, TCF7L1, FRAT2, KDR, PDGFB, PTPRF, SPRY1, ATP6V1F, SFN, NHERF2, JAK3, PDGFD, CXCL16, LAMB1, NCF1, LYN, STEAP2, LAMA3, WNT7A, PIK3R3, KCNJ2, ESR1, LAMC2, IL15RA, IL23A, RAPGEF3, BCL2L1, RASSF5, NPR1, MAP2K3, ARHGDIB, PFKFB2, OCLN, RASGRP2, AQP3, RAC2, ITGB7, LAMA5, RAPGEF5, CLDN4, CCL20
Column: 41598_2017_19010_MOESM15_ESM.xlsx-LN2_vs_LN3-Unnamed_109
Caption: and interactions with the extracellular matrix (ECM) than ZsG cells (Supplementary Tables 7A and **7B**)  Supplementary table 7B

Genes (322): CHMP4C, CX3CL1, SHANK1, WNT4, CD14, NPC1, NGFR, NFKBIE, TNFSF15, ERN1, EPN3, ADORA2B, FBXO6, PTPRB, LAMA5, CALB1, IL20RB, PVR, ARHGEF4, PATJ, HSPA1A, CAPN1, CCL20, PLD2, AGRN, PLAUR, ESR1, HLA-DRA, GALNT14, MOGS, SPRED2, SPRY2, LAMB1, NFKB2, MAPK13, PTPN6, UBE2L6, NFASC, E2F5, ST3GAL5, PLXNA1, PRKG2, CBLC, ETV7, FBXO2, AP1S3, ALOX5, NCF1, ITPKB, PRKCD, ITGA2, KCNJ2, PIK3R3, TNFRSF18, RIGI, CR2, ACVR1C, RAB11FIP4, ADRB2, CLDN16, EDN1, FLT3LG, INPP5D, FZD5, NRCAM, FGF5, HTR1D, NTNG2, ST6GALNAC5, P2RY6, PTK2B, PTPRF, TICAM1, MAPK10, CACNA1S, MGAT4A, CCND2, MYL2, F3, NECTIN1, CLOCK, MKNK2, EZR, UBA7, ADRA1B, F12, ABCA2, TCF7L1, TNF, TRPV4, RPL3L, RAPGEF3, FGFR2, EIF4A2, SEMA3A, CHRNB1, LAMC2, AQP1, SRGAP3, SH2D2A, LPCAT4, ST6GAL1, NPR1, PSMB9, GALNT12, CDH3, NCF2, YOD1, HSPA4L, APP, PTGS2, P2RY1, ARAP2, ITGB6, OLR1, NECTIN4, LAMB3, IL15RA, CTNND1, IL20, SEMA6B, PDGFB, ITGA6, HLA-C, CLCA2, HLA-DOB, CCND1, LTB, B4GALT3, CEPT1, ITGA3, A4GALT, CNGA1, CA2, CLDN1, RASGRF1, ACSS2, MAOA, PTAFR, SOCS2, CDKN1A, IFIH1, RNF125, VIPR1, YARS1, UNC5B, LDLR, PLAT, VAMP8, NTF4, ACVR2B, EPN2, JAG1, MDM2, MLKL, VANGL2, AMOTL1, OXTR, ABLIM1, LIMK2, SH3KBP1, TNFRSF25, ATP6V1F, CDH1, SLC1A3, IL22RA1, MYC, HAGH, NOTCH1, PLAU, CASP9, SERPINF2, LAMP3, CISH, CTNNBIP1, HBEGF, MYH14, HSPA1L, EPHB3, ADCY6, WNT2B, SLC27A2, POLR3D, ADRB1, CRB3, CD274, IL4R, RHOD, F2R, ACER2, AP1M2, PLXNB1, HAP1, MMP9, ITGA9, EPHA1, WNT7A, INHBE, DNM3, SEMA4A, SDC1, CXCL16, AQP3, MAP2K3, CYBB, FUT2, PIGV, FUT1, TNFRSF6B, CNTN1, WNT9A, TJP3, ITPKC, TNFRSF10A, ACER3, BCL2L1, SCD, IFNGR2, PAK3, IL1A, ITGB7, EFNB1, PARD6G, KCNN4, FGFR3, FST, SEMA4G, PDGFA, ADCY7, GNA15, F11R, KLHL13, IL11, PRPF40B, SPRY1, SPRED3, CD40, CYP2J2, THBD, MPHOSPH6, CLDN4, TF, OCLN, POLR1H, CFH, ITGA7, WNT3A, VDR, SEMA7A, RASGRP2, DLG1, PTGS1, GCNT3, PIWIL4, EPHB4, GRK5, JAK3, S1PR5, PLPP2, FUT3, IL18, ICAM1, NEDD4L, IRF5, FZD8, SLC6A11, TOB1, EPB41, PPP2R5A, ALCAM, FAS, CAMK2B, ST6GALNAC1, TAB3, ITGB2, LAMA3, SSH3, TP73, CARS1, SORBS1, MFNG, ZNF274, CD86, KDR, ABLIM2, FRAT2, CD46, PSMB8, GRK2, RAC2, LYN, IL23A, ARHGDIB, SCD5, PLXNA2, GALNT3, ACSL3, IL12A, P2RX7, C2orf15, RASSF5, PDGFD, AGAP2, LDHD, LPAR2, EPHB2, F2RL1, CGN, IL21R, ITGB4, TNFSF10, IGF2, PFKFB2, SEMA3F, EHD3, PAK1, B3GNT3, SPRY4, RPS6KA1, TNXB, CA3, HLA-DQB1
Column: 41598_2017_19010_MOESM15_ESM.xlsx-LN2_vs_LN3-Unnamed_111
Caption: and interactions with the extracellular matrix (ECM) than ZsG cells (Supplementary Tables 7A and **7B**)  Supplementary table 7B

Genes (274): BBC3, SOCS2, PDGFB, MAPK10, ITGA3, HAGH, CCND1, SERPINB5, ITGB6, CA3, MOGS, KDR, PRKG2, SCD5, PLD2, AP1S3, COL9A3, LAMC2, CBLC, TPK1, KCNN4, PDGFA, ETHE1, LPAR2, MYC, WNT9A, PTPRR, NGFR, NMNAT3, ADRA1B, CHST11, HBEGF, ELOVL3, SLCO1B3, NPR1, QPRT, LAMA3, NT5E, NFKB2, RASGRF1, MKNK2, FZD5, ELOVL4, PPP2R5A, SLC27A2, ENTPD2, NR4A1, PFKFB2, FGF5, ST6GALNAC1, KCNJ10, PRDX5, GFPT2, PTK2B, ADORA2B, HSPA1A, WNT2B, FDPS, ADRB1, CEPT1, LAMA5, CYP1A1, TRPM4, NPC1, KCNJ2, CYBB, ELOVL7, DGKH, OCRL, IL4R, KYAT1, AOX1, ESR1, ITPKC, CCND2, OLR1, TP73, PERP, RAB3D, FDFT1, TAOK3, DGKA, ITGA9, LPIN1, CDKN1A, ASNS, CDS1, RASSF5, CAB39L, FAS, AP1M2, ACER3, PSAT1, TNXB, ADCY6, F2R, P2RX7, GPD2, SLC52A3, MCL1, UGT1A6, CNGA1, POLD4, CASP9, RASGRP2, LPAR5, ST6GAL1, SLC12A7, CYP24A1, MFNG, PAK1, ITPKB, SLC3A2, GALNT3, ABCA2, NAGS, MAOA, ATP6V1F, DHRS3, GSTO2, HSD17B2, CD82, AKR1A1, GALNT14, SGK1, SULT2B1, GCNT3, FUT2, VNN1, MMAB, BCAT2, MMP9, PTGS2, POLR1H, SORBS1, PAK3, SLC46A1, RPS6KA1, ITGB7, PTGS1, CACNA1S, FLOT2, MCEE, PTPRF, PDGFD, NOTCH1, FUT3, IDI1, TYMP, PLPP2, PSMB8, SESN2, CYP26B1, EDN1, CD14, SDR16C5, LTC4S, IL1A, LPCAT4, HSPA1L, B3GNT3, GALNT12, MGAT4A, ENTPD3, LDLR, LSS, AASS, DUOX2, CYB5R2, LYN, AQP1, SAT1, CYP2S1, BCL2L1, LDHD, C2orf15, ST6GALNAC5, ALDH3A1, COL13A1, MVD, ACER2, AHCYL2, PIK3R3, LAMB1, WNT4, CACNG7, AGPAT2, FOXO4, LIPG, DUSP6, GDA, ALDH1A3, PYCR1, MAP2K3, ACE2, ITGA7, FGFR3, DUOXA2, OXTR, CYP27B1, PIGV, DHCR7, JAK3, DUSP5, CA2, POLR3D, LIPE, B4GALT3, SFN, MAPK13, IFNGR2, C8orf44-SGK3, ACSS2, TCF7L1, ITGB4, ACSL3, RIMS2, HS3ST1, SLC1A5, LAMP3, XDH, RETSAT, WNT7A, COL17A1, VAMP8, PCCA, TGFA, STK3, MSMO1, ST3GAL5, RAC2, SCD, VNN2, NTF4, PPOX, PHGDH, LYPLA2, MDM2, HSD11B2, A4GALT, SREBF1, TNF, PNPLA3, INPP5D, ADRB2, ITGA6, DGAT1, COX6B2, LAMB3, PSMB9, CAMK2B, FASN, ALOX5, GNA15, EZR, DUSP7, RAPGEF5, CSGALNACT1, FGFR2, CLCA2, ALPG, RPL3L, FUT1, CYP2J2, WNT3A, CHST2, FZD8, ADCY7, TF, PRKCD, ASGR1, ITGA2, PTAFR, CKMT1A
Column: 41598_2017_19010_MOESM15_ESM.xlsx-LN2_vs_LN3-Unnamed_113
Caption: and interactions with the extracellular matrix (ECM) than ZsG cells (Supplementary Tables 7A and **7B**)  Supplementary table 7B

Genes (215): NTNG2, RIGI, WNT2B, IFITM1, ADCY7, CLDN4, IL12A, CAPN1, PVR, MAP2K3, SPRY4, CDH1, EDN1, NFASC, POLR3D, ALCAM, AGAP2, TP73, ITGA7, DNM3, CLDN16, TCF7L1, F2R, UBA7, WNT9A, MLKL, ITGB2, CCL20, ITPKB, FZD5, PRKG2, CBLC, PATJ, LAMB3, AGRN, LIMK2, RILP, JAG1, IL20, PTGS1, AIM2, CCND2, CASP1, ITGB7, FGFR2, RAPGEF3, NCF2, P2RY1, SPRY1, PDGFA, RASSF6, INPP5D, DGKH, SOCS2, EZR, WNT4, SDC1, ATP6V1F, PFKFB2, C2orf15, CD9, VAMP8, IL23A, OLR1, ICAM1, TNFSF10, INHBE, RPL3L, RASSF5, MDM2, TNFSF15, ACSL3, RAC2, SERPINF2, DAPP1, TNFRSF25, PLAUR, EPN2, MICA, BBC3, CFH, ITGA3, NFKB2, EPN3, FAS, ITGA6, HSPA1L, TNFRSF10A, MYL2, SH3KBP1, CD14, KDR, RASGRP2, SPRED2, HLA-DQB1, PLAU, FOSB, IL4R, TNF, THBD, NGFR, CCND1, IFNGR2, GRK2, MSR1, HLA-DOB, PTPRF, CD40, SPRY2, NOTCH1, TAB3, CHMP4C, PYCARD, WNT7A, PLD2, F12, TREM2, TICAM1, WNT3A, CD46, CDS1, CIITA, IRF5, LTB, TNXB, IFIH1, ACVR2B, LAMA3, DGKA, HLA-C, CASP9, OCLN, CDH3, F11R, NRCAM, IL18, HSPA1A, TNFRSF18, STK3, LYN, NLRP3, ADRB1, PLAT, FLT3LG, CD72, PARD6G, IL1A, GRK5, RAB11FIP4, PAK1, CNTN1, CISH, MMP9, ARAP2, CD86, FGFR3, CR2, NFKBIE, SPRED3, CYBB, UBE2L6, CD274, MAPK13, MYC, HLA-DRA, MICB, LAMC2, ADRB2, AMOT, IL21R, ITPKC, F3, CTNND1, PIK3R3, TAP1, CX3CL1, IL22RA1, CXCL16, PTGS2, LAMA5, CLDN1, PTPN6, NECTIN1, DLG1, MAPK10, OCRL, EHD3, IL15RA, KLHL13, ADCY6, LAMB1, FBXO2, LDLR, ITGB4, PAK3, NCF1, PDGFB, ULBP2, FZD8, PTK2B, NEDD4L, ESR1, IL11, JAK3, PLPP2, CD74, TNFRSF6B, ITGB6, ITGA9, PRKCD, CORO1A, RNF125, BCL2L1, IL20RB, ITGA2
Column: 41598_2017_19010_MOESM15_ESM.xlsx-LN2_vs_LN3-Unnamed_115
Caption: and interactions with the extracellular matrix (ECM) than ZsG cells (Supplementary Tables 7A and **7B**)  Supplementary table 7B

Genes (93): CAMK2B, NGFR, MCL1, HMGA2, FZD5, LAMB3, PDGFB, NOTCH1, PAK1, FSCN1, IGF2, ALDH3A1, BCR, LAMB1, NFKB2, PLAT, DLG1, CD40, FGF5, RAC2, CYP1A1, MAPK13, CCND1, HLA-C, MYC, UGT1A6, CCND2, MAPK10, GSTO2, MDM2, BCL2L1, FAS, ST14, PIK3R3, POLB, RASSF5, WNT4, CDH1, JAK3, CEBPA, ESR1, EGR3, SERPINB5, CD86, CBLC, LAMA5, FZD8, TYMP, MMP9, ETV7, PAK3, PLAU, WNT7A, FLT3LG, ITGA3, CYP24A1, CD14, LYN, WNT3A, EZR, SPINT1, HBEGF, DUSP6, SDC1, TGFA, LAMA3, ITGA6, ITGB7, SPRY2, PTPN6, PDGFA, TNF, ITGA2, FGFR2, TNXB, ETV4, PLAUR, JUP, TCF7L1, FLI1, WNT9A, FGFR3, PDGFD, TP63, CDKN1A, ETV5, KDR, KYAT1, CASP9, WNT2B, ALDH1A3, PTGS2, LAMC2
Column: 41598_2017_19010_MOESM15_ESM.xlsx-LN2_vs_LN3-Unnamed_117
Caption: and interactions with the extracellular matrix (ECM) than ZsG cells (Supplementary Tables 7A and **7B**)  Supplementary table 7B

Genes (172): CEBPA, BCL2L1, TAP1, IL18, APP, IL1A, DNM3, PIK3R3, PTPN6, ARHGEF2, TNF, IFNGR2, IL4R, SDC1, RAPGEF3, FDPS, MAP2K3, CAPN1, MAPK10, HLA-DOB, CIITA, CD14, SERPINB9, GRK5, MYH14, MED8, NFKB2, ATP6V1F, CDKN1A, LDLR, SOCS2, LAMA3, SERPINB1, FAS, OCLN, HLA-C, RPS6KA1, CCND1, F2RL1, PTPRZ1, PDGFB, TRIM21, IL23A, RILP, ATF3, CBLC, CD40, EGR3, LYN, GRK2, CASP1, ADORA2B, IL15RA, RIGI, KRT18, F11R, ITGA2, EZR, CYP27B1, JUP, SERPINB3, CACNA1S, LAMC2, SNCA, BBC3, DSC2, ADCY6, CACNG7, TCF7L1, NCF1, WNT4, ICAM1, PTAFR, WNT7A, CD74, ITGB7, MYL2, CLOCK, HSPA1A, CAMK2B, CASP9, TNFRSF10A, NCF2, MYC, IFIH1, TNFSF10, PYCARD, CCND2, TP73, WNT3A, ITGA6, CD46, HES1, IL21R, MMP9, PAK1, SERPINB4, FOSB, UBE2L6, IL11, CORO1A, PRNP, POLB, POLD4, NFKBIE, PRKG2, ERN1, CLDN4, HAP1, APOL1, CR2, SERPINB13, COX6B2, ADRB1, HBEGF, PLK3, FZD5, UBA7, CCL20, ITGA9, HLA-DQB1, MAPK13, PTK2B, CFH, OAS1, LAMB1, GNA15, ITGB2, IL12A, NLRP3, GPR37, DSP, WNT9A, PER3, VDR, LAMA5, SREBF1, HSPA1L, SERPINB2, ITGA3, ENTPD3, ITGA7, PRKCD, DLG1, OAS3, ALOX5, MDM2, NECTIN1, ITGB6, ADCY7, LAMB3, FZD8, PTGS2, MAOA, KLC3, TGM2, LTB, ITGB4, HLA-DRA, RAC2, JAK3, DSG2, CDH1, CLDN16, PDGFA, WNT2B, NOTCH1, TICAM1, EGR1, CLDN1, POLR3D, CD86
Column: 41598_2017_19010_MOESM15_ESM.xlsx-LN2_vs_LN3-Unnamed_119
Caption: and interactions with the extracellular matrix (ECM) than ZsG cells (Supplementary Tables 7A and **7B**)  Supplementary table 7B

Paper: PMC5792437 (part 40 of 66)
